Paper: PMC3443413
Source: Rummagene, which extracts columns of genes from supplementary tables. Genes are given as human symbols even where the study used another organism, and not in the table's order.

Column: 1755-8794-5-36.pdf-2-Abbr; 1755-8794-5-36.nxml--Abbr_nme
Caption: by 2-DE. All of the spots marked in Figure 3A were distributed in pI 3~**1**  List of proteins identified by mass spectrometry significantly changed between HCT116 gankyrin−/−and HCT116 cellsOberPig3CYP1A1PEBP1Ubc12GankyrinS100-A9YWHAZPCNATPM4p27BBPNPM3PPIACAMK2GLDHBGNB2PSMB7PSME2PSMB4ANXA2Cofilin-1
Genes (16): ANXA2, CAMK2G, CYP1A1, EIF6, GNB2, LDHB, NPM3, PCNA, PEBP1, PPIA, PSMB4, PSMB7, PSME2, S100A9, TPM4, YWHAZ
